Paper: PMC3613684
Source: Rummagene, which extracts columns of genes from supplementary tables. Genes are given as human symbols even where the study used another organism, and not in the table's order.

Column: JCB_201210019.nxml--Unnamed_8
Caption: were examined for differences in localization and signal intensity in the SUMO chain mutant (**Table 1**)  smt3allR HCSSLD3SLX4STP1TRM112TSR1OPY2POR1DHH1HGH1GSY2SEC3YGR042WYHR140WYIL108W
Genes (8): TICRR, SLX4, HGH1, TRMT112, SULT1A1, TSR1, ARFIP2, EXOC1
